Source: Rummagene, which extracts columns of genes from supplementary tables. Genes are given as human symbols even where the study used another organism, and not in the table's order.

Genes (8): HDAC10 HDAC2 HDAC3 HDAC5 HDAC7 HDAC8 HDAC9 ST6GALNAC4
Column: WJCO-8-178.nxml--Class
Caption: the removal of an acetyl group, which stimulates chromatin condensation, thus suppressing transcription. Currently, **1**  Classification of classical histone deacetylasesHDAC1NucleusHDAC4Nucleus/cytoplasmHDAC6CytoplasmHDAC11

Paper: PMC5465008
